Source: Rummagene, which extracts columns of genes from supplementary tables. Genes are given as human symbols even where the study used another organism, and not in the table's order.

Genes (14): HDAC6 SIRT5 HDAC7 SIRT2 SIRT6 SIRT3 SIRT7 HDAC5 SIRT4 HDAC2 HDAC9 HDAC8 HDAC3 HDAC10
Column: v1.xml-Table_1-Histone_Classes

Paper: PMC2683066
